Paper: PMC6636399
Source: Rummagene, which extracts columns of genes from supplementary tables. Genes are given as human symbols even where the study used another organism, and not in the table's order.

Column: Table_3.XLSX-table3_singleplace-Corresponding_genes
Caption: is 0.0944, the p-value of the PRS model is 0.015. There are 8070 SNPs (**Supplementary Table S3**)  8070 SNPs with P value below 0.0944  Click here for additional data file
Genes (2150): A1CF, A2ML1, ABCA1, ABCA12, ABCA13, ABCA7, ABCB1, ABCB4, ABCB5, ABCB9, ABCC1, ABCC3, ABCC6, ABCC8, ABCD2, ABCG2, ABHD12B, ABI3, ABLIM1, ABLIM2, ABLIM3, ABTB2, ABTB3, ACAD9, ACOXL, ACSF2, ACSS3, ACTG2, ACTN1, ACTR3B, ACY3, ADAM12, ADAM17, ADAM18, ADAM22, ADAM23, ADAM29, ADAMTS14, ADAMTS15, ADAMTS16, ADAMTS17, ADAMTS18, ADAMTS19, ADAMTS2, ADAMTS3, ADAMTS6, ADAMTSL1, ADAMTSL3, ADAMTSL5, ADARB2, ADCY2, ADCY5, ADCY8, ADCY9, ADCYAP1R1, ADD3, ADGRB1, ADGRB3, ADGRD1, ADGRG1, ADH1C, ADISSP, ADK, ADRA2A, AFAP1, AFAP1L1, AFAP1L2, AFF3, AFG2A, AGAP1, AGBL1, AGFG2, AGO2, AHI1, AHNAK, AHRR, AIFM3, AIRE, AJAP1, AK7, AKAIN1, AKAP1, AKAP13, AKAP19, AKAP6, AKR1C8, ALAD, ALDH1B1, ALDH7A1, ALK, ALOX5, ALPK1, ALPK2, ALPK3, AMPD3, AMPH, ANGPT1, ANGPT4, ANGPTL4, ANK2, ANK3, ANKDD1B, ANKMY1, ANKRD11, ANKRD16, ANKRD22, ANKRD24, ANKRD44, ANKS1B, ANO1, ANO2, ANO3, ANO4, ANO7, ANO8, ANPEP, ANTXR1, ANTXR2, ANXA11, ANXA6, AP2B1, APBB1, APBB2, APOBEC2, APOLD1, APP, APPBP2, APPL2, AQR, ARAP3, ARB2A, ARFGEF3, ARHGAP10, ARHGAP11A, ARHGAP15, ARHGAP23, ARHGAP24, ARHGAP26, ARHGAP28, ARHGAP31, ARHGAP35, ARHGAP40, ARHGAP44, ARHGAP45, ARHGDIB, ARHGEF10, ARHGEF28, ARHGEF3, ARHGEF37, ARHGEF38, ARID1B, ARID2, ARID3A, ARID4A, ARID5B, ARL15, ARMC3, ARMC7, ARMC9, ARRB1, ARSB, ARSJ, ARSK, ASB18, ASB5, ASB7, ASIC2, ASS1, ASTN2, ATCAY, ATG5, ATP10B, ATP23, ATP2B1, ATP2B2, ATP6V0A4, ATP7B, ATP8A1, ATP8A2, ATP8B4, ATP9A, ATXN1, ATXN7L1, AURKA, AURKB, AUTS2, AXIN1, BACE2, BACH2, BAIAP2, BARX2, BAZ1A, BAZ2B, BBS9, BBX, BCAM, BCAR1, BCAS3, BCAS4, BCL11A, BCL2, BCO2, BFAR, BFSP1, BHLHA15, BICRAL, BID, BIN1, BLNK, BLOC1S3, BMERB1, BMP5, BMP6, BMPR1B, BNC2, BNIP5, BOD1, BORCS5, BPIFB1, BPIFC, BRAP, BRCA1, BRD10, BRI3BP, BRPF3, BST1, BTAF1, BTBD16, BTBD7, BTBD9, BTG4, BTN3A1, BTN3A2, BZW2, C11orf65, C16orf82, C16orf96, C19orf67, C1S, C20orf96, C2CD2, C2CD3, C4orf50, C5AR1, C6orf132, C8orf74, C8orf89, CA1, CA10, CA5A, CAB39, CAB39L, CABP2, CACNA1A, CACNA1B, CACNA1C, CACNA1D, CACNA1H, CACNA1I, CACNA2D3, CACNB2, CACNG2, CACNG3, CACNG8, CACUL1, CADPS, CADPS2, CALD1, CALN1, CAMK1D, CAMK2A, CAMK2D, CAMK4, CAMKMT, CAP2, CAPN14, CAPN3, CAPSL, CARD11, CARMIL1, CARTPT, CASS4, CATSPERB, CBLC, CBX2, CBY2, CCBE1, CCDC102B, CCDC141, CCDC149, CCDC15, CCDC171, CCDC178, CCDC192, CCDC3, CCDC33, CCDC6, CCDC61, CCDC83, CCDC85A, CCDC88C, CCN6, CCND3, CCNI, CCNT2, CCNYL1, CCR6, CCSER1, CD177, CD33, CD38, CD6, CD80, CD82, CDC14B, CDC25C, CDCP1, CDH12, CDH13, CDH18, CDH22, CDH23, CDH4, CDHR3, CDK14, CDK15, CDKAL1, CDKN3, CDYL, CEACAM20, CEBPZ, CECR2, CELF2, CELF4, CELSR1, CEMIP, CENPC, CEP192, CEP55, CEP78, CERK, CERS6, CERT1, CES1, CETP, CFAP100, CFAP221, CFAP299, CFAP54, CFAP61, CFAP77, CFAP92, CFAP96, CFB, CGNL1, CHAMP1, CHD4, CHD7, CHD9, CHID1, CHL1, CHMP4C, CHMP7, CHN2, CHODL, CHORDC1, CHRD, CHRNA2, CHST11, CHST14, CHST6, CHST8, CHST9, CHTF18, CIITA, CLASP1, CLASRP, CLDN10, CLEC16A, CLEC2A, CLMN, CLMP, CLN8, CLPTM1L, CLSTN2, CLVS2, CMTM7, CMTM8, CMYA5, CNBD1, CNDP1, CNGB1, CNKSR3, CNTLN, CNTN1, CNTN3, CNTN4, CNTN5, CNTN6, CNTNAP2, COBLL1, COG4, COG6, COL13A1, COL14A1, COL15A1, COL20A1, COL22A1, COL23A1, COL25A1, COL27A1, COL28A1, COL4A1, COL4A2, COL6A1, COL6A3, COL7A1, COLEC11, COMMD9, COMT, COPS2, COPZ1, COQ3, CORIN, CORO1C, CORO2B, COTL1, COX10, CPAMD8, CPE, CPEB1, CPED1, CPLX2, CPM, CPNE3, CPNE4, CPNE9, CPO, CPPED1, CPQ, CPS1, CPT1C, CPVL, CRACD, CRACR2A, CRADD, CREB3L2, CREB5, CRIM1, CRNKL1, CRPPA, CRTAC1, CRTC1, CRTC3, CRX, CRYBB3, CRYBG1, CRYBG3, CRYL1, CSAD, CSF1R, CSF2RB, CSGALNACT1, CSMD1, CSNK1D, CSNK1G1, CSNK2A2, CST8, CSTA, CSTB, CSTPP1, CTBP2, CTDSPL, CTNNA2, CTNNA3, CTNND2, CTR9, CUEDC1, CUX1, CUX2, CWC22, CXCL12, CYFIP1, CYP3A43, CYP4F3, CYRIA, CYTH1, CYYR1, DAB2IP, DACH1, DACT3, DAPK1, DCC, DCHS1, DCLK1, DCLK2, DCT, DDX25, DDX39A, DDX43, DECR2, DEF8, DENND1A, DERA, DERL3, DFFB, DGKB, DGKG, DGKI, DGKQ, DGKZ, DGLUCY, DHRS12, DHRS7C, DHX29, DIAPH1, DIAPH3, DIRAS2, DKK2, DLC1, DLEU7, DLG2, DLGAP1, DLGAP2, DLGAP4, DLL3, DMBT1, DMRT1, DMRT2, DNAH10, DNAH11, DNAH12, DNAH17, DNAH2, DNAH3, DNAH5, DNAH6, DNAH9, DNAJA3, DNAJB9, DNAJC1, DNAJC5, DNAJC5B, DNM2, DOCK1, DOCK10, DOCK2, DOCK4, DOCK5, DOCK8, DOCK9, DPF3, DPP10, DPP6, DPRX, DPY19L4, DPYS, DPYSL3, DPYSL5, DRC1, DRC11, DRC7, DRD2, DRD3, DSC2, DSCAM, DSCAML1, DSP, DSTN, DTHD1, DTNA, DTNB, DTX1, DUSP4, DUXA, DYNC1I1, DYNC1LI1, DYNC2I2, DYNC2LI1, DYRK1A, DYSF, DZIP3, E2F3, EBF4, ECH1, ECHS1, ECT2L, EDIL3, EEF2, EFCAB11, EFNA5, EFNB2, EFR3A, EGFLAM, EGFR, EGLN3, EHD3, EHF, EIF2AK2, EIF4B, EIF5A2, ELAVL1, ELAVL2, ELAVL3, ELL, ELMO1, ELOC, ELOF1, ELOVL4, ELOVL6, ELP1, EML1, EML4, EML5, EML6, EMP2, ENDOD1, ENDOV, ENOX1, ENPEP, ENTREP2, EPAS1, EPB41L3, EPB41L4A, EPG5, EPHA6, EPHB1, EPHB6, EPHX2, EPS8, EPSTI1, ERBB4, ERBIN, ERC1, ERC2, ERCC6L2, ERG, ERICH1, ERICH5, ERLIN1, ERO1A, ESR1, ESRRB, ETFDH, ETV6, EVA1A, EVA1C, EVC, EXOC3L2, EXOC4, EXOSC7, EXT1, EXTL3, EYA1, EYA2, EYS, F13A1, FA2H, FAH, FAIM, FAM107B, FAM110A, FAM110C, FAM114A1, FAM117B, FAM124A, FAM135B, FAM149A, FAM163B, FAM169A, FAM193A, FAM209B, FAM220A, FAM222B, FAM3B, FAM53B, FANCC, FARP1, FARS2, FAS, FAT3, FBLN1, FBLN5, FBN3, FBRSL1, FBXL17, FBXL7, FBXO10, FBXO16, FBXO25, FBXO32, FBXO38, FBXO40, FCGBP, FCGRT, FECH, FEM1C, FER, FER1L6, FGD4, FGD5, FGF12, FGF14, FGF5, FGFR2, FGFRL1, FHIT, FHL2, FHOD3, FIBCD1, FIG4, FKBP15, FKTN, FLRT2, FLT1, FMN1, FMNL2, FNBP4, FNDC1, FNDC3B, FNIP2, FOXK1, FOXN3, FOXP1, FPGS, FRAS1, FREM1, FRK, FRMD3, FRMD4A, FRMD4B, FRMPD2, FRYL, FSIP1, FSIP2, FSTL4, FSTL5, FTCD, FTCDNL1, FTO, FUS, FUT6, FYB1, G6PC1, GABARAPL2, GABBR2, GABPB1, GABRA5, GABRB1, GABRB2, GABRG2, GABRR1, GABRR2, GAK, GALC, GALNS, GALNT12, GALNT17, GALNT18, GALNT8, GALNTL5, GALP, GAP43, GAS7, GCM1, GCNT1, GCNT2, GDI2, GDPD4, GFI1B, GFRA1, GGA1, GHRL, GIPC3, GIPR, GIT2, GJA3, GLB1L2, GLDC, GLG1, GLI2, GLI3, GLIS3, GLP2R, GLRA3, GLYATL1, GMCL2, GMDS, GNA11, GNA15, GNAL, GNAO1, GNAQ, GNAS, GNB1L, GNG2, GNG7, GNS, GOLGB1, GP2, GPATCH8, GPC5, GPC6, GPR15, GPR176, GPR35, GPR37, GPR39, GPR85, GRAMD1B, GRAMD2B, GRAMD4, GRHL1, GRIA1, GRIA4, GRID1, GRID2, GRIK1, GRIK2, GRIK4, GRIN2B, GRIN3A, GRIP1, GRIP2, GRK7, GRM1, GRM7, GRSF1, GSAP, GSDMC, GSE1, GSG1L, GSKIP, GSR, GTPBP3, GUCA1C, GUCY1A2, GUCY1B1, GXYLT1, H1-0, HABP2, HAT1, HAUS8, HBEGF, HBZ, HCRTR2, HDAC4, HDAC9, HDHD5, HECTD4, HECW1, HECW2, HEG1, HHATL, HIC2, HIP1, HIVEP1, HK1, HLF, HMCN2, HMGB1, HOXD9, HPCAL1, HPGD, HPSE2, HPX, HRH1, HRK, HS3ST2, HS3ST3B1, HS3ST4, HSD17B11, HSD17B13, HSPA12B, HTR1E, HTR2A, HTRA1, HUNK, HYKK, ICA1, ICA1L, IDH2, IDO2, IFIT1, IFT38, IFT43, IGDCC3, IGF1R, IGF2BP3, IGF2R, IGFBP7, IGLL1, IGSF10, IGSF11, IGSF9B, IKZF3, IL16, IL1RAP, IL21R, IL2RA, IL4I1, ILKAP, IMMP2L, IMPA2, ING4, INO80D, INPP4B, INPP5A, INPP5D, INPP5F, INPP5K, INSC, INSR, IQCE, IQCK, IQCM, IQGAP2, IQSEC3, IRF2, IRF5, ITFG1, ITGA1, ITGA11, ITGA2, ITGA8, ITGA9, ITGAE, ITGAL, ITGAX, ITGBL1, ITIH5, ITK, ITPK1, ITPR1, ITPR2, ITPRID1, ITSN1, JADE2, JAKMIP1, JAKMIP3, JAM2, JAZF1, JHY, JMY, JPH2, KALRN, KANK1, KATNIP, KBTBD12, KCNA4, KCNA6, KCNB2, KCNC3, KCNE1, KCNG3, KCNG4, KCNH5, KCNIP1, KCNIP4, KCNK5, KCNMA1, KCNMB4, KCNS3, KCTD1, KCTD16, KCTD5, KDELR2, KDM4C, KDR, KHDRBS3, KIAA0319, KIAA1217, KIAA1671, KIAA2012, KIF13B, KIF15, KIF16B, KIF21A, KIF23, KIF6, KIRREL3, KLF12, KLF13, KLF7, KLHL32, KLK5, KMT2E, KRT35, KRT71, KRT75, KRT76, KRT79, KRT8, KRT9, KSR2, KTN1, L3MBTL4, LAIR2, LAMA1, LAMA2, LAMB2, LAMB4, LAPTM4A, LARGE1, LBP, LCP1, LDAF1, LDB2, LDLRAD3, LDLRAD4, LGSN, LHFPL2, LHFPL3, LHFPL5, LHFPL6, LILRA1, LILRB1, LILRB4, LIMD1, LIMS1, LIN7A, LINGO2, LINS1, LIPC, LIPJ, LIPK, LIPN, LMO7, LMTK1, LMX1B, LNX1, LOC400499, LOXHD1, LOXL1, LOXL2, LPA, LPAR1, LPCAT1, LPIN2, LPP, LRBA, LRCH1, LRFN2, LRGUK, LRIG1, LRP1B, LRP2, LRRC20, LRRC4C, LRRC58, LRRC74A, LRRFIP1, LRRK2, LRRTM4, LSM5, LSMEM1, LSR, LTBP1, LTBP2, LTBP4, LUC7L3, LUZP2, LYPD6, LYPD6B, LYRM1, MACROD2, MAD1L1, MAF, MAGI1, MAGI2, MAK, MALRD1, MAML1, MAML2, MAML3, MAP1B, MAP3K10, MAP3K12, MAP6, MAPK1, MAPK10, MAPK14, MAPK4, MAPKAP1, MARCO, MARK4, MAT1A, MBD3, MBD5, MBOAT1, MBOAT2, MBP, MCC, MCF2L, MCPH1, MCUB, MDGA2, ME3, MECOM, MED12L, MED13L, MED27, MEF2C, MEGF10, MEIS1, MEIS2, MEIS3, MEOX2, MERTK, METAP2, METTL22, METTL24, MFF, MFHAS1, MGAT4A, MGAT5, MGAT5B, MGLL, MGMT, MICAL2, MICU3, MIP, MIPEP, MIPOL1, MIS18A, MKLN1, MLKL, MLLT3, MLPH, MME, MMP7, MOBP, MOCS2, MON1B, MORN1, MPPED2, MREG, MRPL4, MS4A15, MS4A6E, MSH2, MSI2, MSRA, MTA1, MTAP, MTCL1, MTG2, MTHFD1L, MTMR2, MTSS2, MTUS2, MUC16, MVB12B, MXD4, MXRA7, MYCBP2, MYCBPAP, MYD88, MYH14, MYLK, MYO10, MYO16, MYO18B, MYO1B, MYO1D, MYO1E, MYO3B, MYO5A, MYO5B, MYO7A, MYO9B, MYOM1, MYOM2, MYPOP, MYRFL, MYT1L, NAA38, NAALADL2, NACC2, NALCN, NALF1, NAV2, NBAS, NCALD, NCK2, NCKAP5, NCKAP5L, NCOA7, NCOR2, NCR3LG1, NDUFAF7, NEDD4L, NEDD9, NEIL3, NEK11, NEK3, NELL1, NETO2, NEU3, NFATC1, NFATC2, NFIB, NFIC, NFX1, NGEF, NHERF1, NHSL1, NIBAN2, NIN, NIPA1, NKAIN2, NKAIN3, NKD2, NKX6-3, NLE1, NLGN1, NLN, NLRC5, NLRP11, NLRP12, NLRP13, NLRP4, NLRP5, NLRP8, NMRK1, NMT1, NODAL, NOS1, NOVA2, NOX3, NPAS2, NPAS3, NPFFR1, NPHP1, NR1D1, NR1I2, NR3C2, NR4A1, NRAP, NRG1, NRG2, NRG3, NRIP1, NRP2, NRSN1, NRXN1, NRXN3, NSFL1C, NSMAF, NSUN2, NT5E, NTM, NTRK2, NTRK3, NTSR1, NUAK1, NUB1, NUCB2, NUDT14, NUDT4, NUGGC, NUP153, NUP210, NWD2, NXN, NXPE2, OAS1, OAS3, OCA2, ODAD3, OOSP2, OPA3, OPCML, OPRM1, OR10S1, OR1F1, OR2F1, OR51A7, OR51B5, OR51G2, OR5M9, OSBPL10, OSBPL1A, OSBPL5, OSBPL7, OSER1, OSGIN1, OSTF1, OTOF, OTUD4, OTULINL, OVCH2, OXR1, OXTR, P2RY2, PAFAH1B1, PAG1, PAK4, PALB2, PALD1, PALLD, PALM2AKAP2, PAMR1, PAPLN, PAPSS2, PARD3, PARD3B, PARG, PARM1, PARVB, PARVG, PASK, PAX3, PAX5, PCBD2, PCBP3, PCCB, PCDH1, PCDH15, PCDH9, PCED1B, PCK1, PCLO, PCOLCE2, PCP4, PCSK2, PCSK5, PCSK6, PCSK7, PCTP, PDCL, PDE10A, PDE11A, PDE1A, PDE1C, PDE3A, PDE4D, PDE9A, PDK4, PDLIM1, PDXK, PDZD2, PDZRN3, PEBP4, PELO, PER2, PEX5, PEX7, PFKFB3, PFKP, PGCKA1, PGGT1B, PGPEP1, PHACTR1, PHF20L1, PHF21A, PHF21B, PHF3, PICALM, PID1, PIEZO2, PIGZ, PIP4K2A, PKD2L1, PKHD1, PKNOX2, PKP2, PLA2G4D, PLA2G4F, PLA2G6, PLA2G7, PLA2R1, PLAG1, PLAGL1, PLAUR, PLB1, PLCB1, PLCB2, PLCB4, PLCG2, PLCH1, PLCL2, PLCXD2, PLD2, PLEKHA1, PLEKHA2, PLEKHA7, PLEKHG1, PLEKHG4, PLEKHH3, PLEKHM3, PLG, PLIN3, PLPP1, PLPPR1, PLXDC2, PLXNA4, PLXND1, PMM2, PNLIPRP3, PNOC, POC1B, POLR2A, POLR3H, POMT1, POMT2, PON1, POPDC1, POU2AF2, POU6F1, POU6F2, PPA1, PPARGC1A, PPFIA2, PPFIBP1, PPM1H, PPP1CB, PPP1R16B, PPP1R9A, PPP2R2B, PPP2R2C, PRAG1, PRDM1, PRDM15, PRDM16, PRDM5, PRDM6, PREX2, PRICKLE1, PRICKLE2, PRIMA1, PRKAG2, PRKCB, PRKCE, PRKCH, PRKCQ, PRKD1, PRKG1, PRKN, PRLHR, PRLR, PRMT7, PRMT8, PRODH, PRODH2, PROP1, PRORP, PROSER2, PRR30, PRSS23, PRTN3, PRUNE2, PSAP, PSAT1, PSD3, PSD4, PSMD2, PTCH1, PTPDC1, PTPN2, PTPRB, PTPRD, PTPRE, PTPRG, PTPRK, PTPRM, PTPRN2, PTPRO, PTPRR, PTPRT, PUM3, PUS10, PUS7, PUS7L, PWWP2B, PXDNL, QKI, QPCT, QPRT, R3HDM2, RAB11FIP3, RAB11FIP4, RAB19, RAB27A, RAB31, RAB38, RAB39A, RAB3C, RAB3IP, RAB40C, RAB7A, RABEP1, RAD21L1, RAI14, RALGAPA1, RALGAPB, RALYL, RAMP1, RANBP17, RANBP2, RANBP9, RAPGEF5, RAPGEF6, RARB, RASA3, RASGEF1C, RASGRF1, RASGRP3, RASIP1, RASL11B, RASSF9, RBBP8, RBCK1, RBFOX1, RBFOX3, RBM19, RBM47, RBMS3, RBPJ, RCOR1, RDX, REC8, RELB, RELN, RERG, RESF1, RETREG1, REXO1, RFTN1, RFX3, RFX7, RGMA, RGS12, RGS17, RGS22, RGS6, RGS7BP, RHBDL3, RHOBTB3, RHOG, RILPL2, RIMBP2, RIMS1, RIN2, RIN3, RIT2, RMND1, RNASEH1, RNF122, RNF130, RNF150, RNF214, RNF4, RNF43, ROBO2, RORA, RPAIN, RPAP3, RPH3A, RPH3AL, RPS20, RPS6KA2, RPTOR, RRBP1, RSPO2, RSPO4, RTN4, RUFY1, RYR1, RYR3, S100Z, SACS, SALL1, SALL2, SAMD12, SAMM50, SAMSN1, SAMTOR, SARDH, SASH1, SAXO5, SC5D, SCAF4, SCARA3, SCARA5, SCARB1, SCARB2, SCFD2, SCG3, SCG5, SCGN, SCML4, SCN2A, SCN3A, SCN3B, SCN5A, SCN8A, SCTR, SCUBE1, SDAD1, SEC14L5, SEMA3A, SEMA3C, SEMA3E, SEMA4D, SEMA5A, SEMA6A, SEPHS2, SERINC5, SERPINB12, SERPINB7, SERPINE1, SERPINE3, SERPINF2, SERPINI1, SETBP1, SETD1B, SETD7, SF3A1, SFMBT2, SFXN1, SFXN2, SGCD, SGCZ, SGMS2, SGPP2, SGSM1, SGTA, SH2D4B, SH3BP5, SH3GL1, SH3GL2, SH3GL3, SH3TC2, SHANK1, SHANK2, SHC3, SHC4, SHISA6, SHISA7, SHISA9, SHISAL1, SHOC1, SHPK, SHROOM3, SIDT1, SIGLEC1, SIGLEC9, SINHCAF, SIPA1L3, SIRAL1, SIRAL2, SIRPA, SIRPB2, SIT1, SKA2, SKA3, SKIC3, SLC10A7, SLC12A8, SLC13A3, SLC14A2, SLC16A12, SLC18A2, SLC19A3, SLC22A14, SLC23A1, SLC23A2, SLC24A2, SLC24A3, SLC24A4, SLC25A13, SLC25A21, SLC25A29, SLC25A30, SLC25A40, SLC26A11, SLC28A1, SLC28A3, SLC29A4, SLC2A13, SLC2A14, SLC2A2, SLC2A6, SLC30A4, SLC34A2, SLC35B1, SLC35C1, SLC35D4, SLC35F1, SLC35F4, SLC36A1, SLC37A4, SLC38A1, SLC38A11, SLC38A4, SLC38A8, SLC39A11, SLC39A8, SLC40A1, SLC43A2, SLC5A4, SLC5A7, SLC6A1, SLC6A2, SLC6A6, SLC7A11, SLC7A14, SLC7A4, SLC7A7, SLC7A8, SLC8A1, SLC8A3, SLC8B1, SLC9A3, SLC9A8, SLC9A9, SLC9C1, SLCO1A2, SLCO1B1, SLCO2A1, SLCO2B1, SLCO3A1, SLIT2, SLIT3, SLURP1, SMAD9, SMARCA2, SMG6, SMIM23, SMIM31, SMIM8, SMO, SMOC1, SMUG1, SNAP25, SNAP91, SNCA, SNED1, SNTB1, SNTG2, SNTN, SNX1, SNX14, SNX29, SNX3, SNX31, SNX9, SOCS7, SORBS2, SORCS1, SORCS2, SORCS3, SORL1, SOS2, SOX5, SOX6, SP1, SP100, SPACA3, SPAG16, SPAM1, SPATA13, SPATA18, SPATS2L, SPC24, SPEG, SPIRE1, SPMIP11, SPMIP2, SPMIP4, SPOCK3, SPON1, SPRYD4, SPTBN5, SPTLC2, SQSTM1, SRBD1, SRGAP3, SRRM3, SSBP2, SSR1, ST3GAL1, ST6GAL1, ST6GAL2, ST6GALNAC1, ST7, ST8SIA2, ST8SIA3, ST8SIA5, STAB2, STAP1, STARD13, STARD6, STAT4, STAU2, STK32B, STK32C, STK33, STK38, STK39, STMN2, STMN4, STN1, STOX2, STPG2, STPG4, STX11, STXBP6, STYK1, SUGCT, SULF1, SULT1C2, SULT4A1, SUSD3, SV2C, SVIL, SYCP2L, SYK, SYMPK, SYN3, SYNDIG1, SYNE1, SYNE2, SYNE3, SYNJ2, SYNPO2, SYNPR, SYT16, SYT9, TACC2, TACR1, TACR3, TAF3, TAF4, TAF4B, TAFA1, TAFA2, TAFA5, TAGLN3, TAMM41, TANC1, TAOK3, TAP2, TATDN2, TBATA, TBC1D1, TBC1D14, TBC1D21, TBC1D22A, TBC1D30, TBC1D4, TBC1D5, TBC1D9, TBC1D9B, TBCEL, TBCK, TBX10, TBX5, TC2N, TCERG1L, TCF3, TCF4, TCF7L2, TCOF1, TEAD1, TEC, TECR, TEK, TEKT1, TEKT3, TENM2, TENM3, TENM4, TENT2, TEP1, TERF1, TERT, TET1, TEX10, TEX36, TFCP2, TFCP2L1, TGFA, TGFBI, TGFBR2, TGM4, THADA, THAP6, THBS2, THNSL2, THPO, THRA, THRB, THSD4, THSD7A, THSD7B, THUMPD2, TIAM1, TIAM2, TIGIT, TIMM21, TIMMDC1, TJP1, TJP2, TLE1, TM4SF20, TM7SF3, TMC7, TMEM100, TMEM117, TMEM119, TMEM120B, TMEM132B, TMEM132C, TMEM132D, TMEM150B, TMEM150C, TMEM170A, TMEM218, TMEM245, TMEM37, TMEM87A, TMPO, TMPRSS12, TMPRSS15, TMPRSS6, TMTC1, TMTC2, TMX1, TNFRSF11A, TNFRSF21, TNIK, TNIP3, TNRC18, TNRC6A, TNS3, TOGARAM2, TOP6BL, TOX2, TP63, TP73, TPD52L1, TPK1, TPMT, TPPP, TRAK1, TRAP1, TRAPPC9, TREML4, TRERF1, TRHDE, TRIB2, TRIM2, TRIM22, TRIM36, TRIM49B, TRIM5, TRIM9, TRIO, TRIOBP, TRMT44, TRMT9B, TRPC4, TRPC4AP, TRPM1, TRPM3, TRPM4, TRPM6, TRPM8, TRPS1, TRUB1, TSEN2, TSHZ2, TSHZ3, TSKU, TSPAN12, TSPAN13, TSPAN14, TSPAN5, TSPAN9, TSPEAR, TTC19, TTC27, TTC28, TTC29, TTC7A, TTC7B, TTLL11, TTLL2, TTN, TUBB1, TUBGCP3, TUBGCP5, TULP4, TXK, TXNL1, TXNRD1, TXNRD2, UBASH3B, UBE2D1, UBE2G1, UBE2H, UBE2L3, UBE2Q2, UBE3D, UBN1, UBTD1, UBTD2, ULBP3, UMAD1, UNC13C, UNC5A, UNC5C, UNC5D, UNC80, UROS, USH1C, USP32, USP7, UST, UXS1, VAC14, VAPB, VAT1L, VAV2, VAX2, VEPH1, VEZT, VGLL4, VIPR1, VLDLR, VPS13B, VPS26C, VPS37B, VPS4A, VPS51, VRTN, VSTM2A, VTI1A, VWA3B, VWA5A, VWA8, VWF, WDFY2, WDR33, WDR35, WDR41, WDR7, WFDC1, WFDC11, WFDC2, WFDC3, WFDC8, WHRN, WIPF1, WIPF3, WNK1, WNT2, WNT5B, WSCD1, WWC1, WWC2, WWOX, WWP1, WWP2, WWTR1, XKR4, XKR6, XKR9, XRCC5, YIPF7, YWHAG, ZAR1, ZBTB20, ZBTB21, ZBTB46, ZBTB5, ZBTB7C, ZC3H18, ZC3H7A, ZC3H7B, ZC3HAV1, ZCCHC2, ZCWPW1, ZDHHC2, ZEB2, ZFAND6, ZFHX3, ZFHX4, ZFP64, ZFPM2, ZFYVE28, ZHX2, ZHX3, ZKSCAN4, ZKSCAN7, ZKSCAN8, ZMAT3, ZMAT4, ZMIZ1, ZMYM2, ZNF121, ZNF133, ZNF134, ZNF143, ZNF155, ZNF175, ZNF184, ZNF221, ZNF225, ZNF229, ZNF236, ZNF276, ZNF286A, ZNF316, ZNF331, ZNF365, ZNF385C, ZNF385D, ZNF415, ZNF423, ZNF473, ZNF519, ZNF521, ZNF532, ZNF536, ZNF547, ZNF564, ZNF610, ZNF618, ZNF626, ZNF638, ZNF664-RFLNA, ZNF667, ZNF679, ZNF680, ZNF704, ZNF71, ZNF764, ZNF771, ZNF787, ZNF800, ZNF804B, ZNF827, ZNF836, ZP3, ZSCAN2, ZSCAN9, ZZEF1
